Paper: PMC6090214
Source: Rummagene, which extracts columns of genes from supplementary tables. Genes are given as human symbols even where the study used another organism, and not in the table's order.

Column: fphar-09-00842.nxml--Gene_Network_Clinic
Caption: signatures regression analyses were employed. Simple Spearman's rank correlation coefficients are shown in Table **3**  Spearman rank correlation coefficientsABCB2/ABCB3/ABCC4/HER2ABCC2ESR1SLCO1B7SLCO2A1SLCO4C1SLCO5A1AgeFIGOResidual tumorABCA1ABCB1ABCC10ESR2HPGDPTGS2PXRSLCO1A2SLCO1B3SLCO2B1/ABCC3SLCO3A1SLCO4A1SLCO6A1SULT1E1
Genes (18): SULT1E1, SLCO2A1, SLCO6A1, SLCO1A2, SLCO4C1, ABCC2, HPGD, SLCO1B3, ESR1, ABCB1, SLCO3A1, ESR2, SLCO5A1, NR1I2, SLCO4A1, ABCA1, ABCC10, PTGS2
